Paper: PMC4198737
Gene lists read by software from the paper's tables and supplementary files (Rummagene). Names were converted to human gene symbols, whatever the organism studied; row order is not kept.

Column: 12863_2014_106_MOESM1_ESM.xlsx-appendix_A-GENE_SYMBOL_UMD3_1
Genes (35): ACSS3, ADGRL2, ALG6, CAMK1G, CCDC73, CEP170, CORO1C, DDR2, DEPDC5, HSD17B4, KCNB1, MEGF11, MTMR3, NEK11, NR3C2, NUP98, PIK3C2A, PLXDC2, PLXNA4, RBM19, REEP1, ROBO1, RPH3A, SHISA9, SLCO3A1, SORBS1, SP140L, STIM1, TADA1, TAFA1, THY1, TRPM7, TUBB2B, VNN1, ZNF683

Column: 12863_2014_106_MOESM1_ESM.xlsx-appendix_A-GENE_SYMBOL_Btau4_6_1
Genes (35): ACSS3, ADGRL2, ALG6, ATP5PD, CAMK1G, CCDC73, CCT7, CEP170, CORO1C, DDR2, DEPDC5, HSD17B4, IGF1R, ITPRID2, KCNB1, MEGF11, MTMR3, NEK11, NR3C2, NUP98, PDE2A, PIK3C2A, PLXDC2, PLXNA4, ROBO1, RPH3A, SHISA9, SLCO3A1, SSH2, TADA1, TAFA1, THY1, TRPM7, TUBB2B, VNN1

Column: 12863_2014_106_MOESM3_ESM.xlsx-Additional_file_3-GENE_SYMBOL
Genes (16): ADGRL2, ATP5PD, CORO1C, KCNB1, MEGF11, NEK11, NR3C2, PIK3C2A, PLXDC2, PLXNA4, ROBO1, SHISA9, TADA1, TAFA1, THY1, TRPM7
